Gene lists read by software from the paper's tables and supplementary files (Rummagene). Names were converted to human gene symbols, whatever the organism studied; row order is not kept.

Genes (10): BRAF, MSH6, ANKRD40, NKX2-2, ACY1, SERAC1, PIGO, TRANK1, CNTNAP2, ZNF479
Column: genes-16-00421.nxml-Table_2-Unnamed_1

Paper: PMC12026736
